Gene lists read by software from the paper's tables and supplementary files (Rummagene). Names were converted to human gene symbols, whatever the organism studied; row order is not kept.

Genes (5): ROS1, ALK, MET, EGFR, RET
Column: tlcr-09-05-2051.nxml--Target

Paper: PMC7653123
